Gene lists read by software from the paper's tables and supplementary files (Rummagene). Names were converted to human gene symbols, whatever the organism studied; row order is not kept.

Genes (340): KCNB1, GALNT13, POP7, SKP1, GALNT5, EXOSC4, ACAT1, SF3B5, MRPL36, POLR1H, FARSB, SNU13, EIF4EBP1, TNFRSF21, CHERP, LDHB, ST3GAL3, SUMF1, PARD6A, RPS6KA1, RPS6KB2, UBE2G1, ARHGEF4, AP1S3, RPLP0, PLA2G4E, POP5, PSAPL1, GEMIN6, SOCS7, TXNDC5, HDAC3, LSM4, LARS1, MRPL16, ABLIM2, GRIN3A, PGAM5, E2F5, DPM3, BNIP1, GEMIN5, GUCY1A1, DCPS, RPS4Y1, PLA2G12A, CTSC, RPS6, ITGA10, MID1, ABLIM1, MRPS18A, GLUD2, MAPKAPK3, POLR2E, MRPS2, RAE1, RPS10, PIN1, ARFGAP2, KCNQ5, RPL27, RAC3, UBQLN4, RPS2, PITX2, VDAC3, PARVB, TICAM1, NUP210L, AP1B1, GLUL, MRPS10, FGFR3, GLUD1, HSPA4L, ICAM3, BUD31, CCND2, STRAP, FH, COL4A1, RPS18, RGS2, NAA38, HMMR, HARS1, GAB2, FOXO3, MRPL11, SPRY2, PIGV, CUL7, PDHA1, SEMA3F, EIF3E, ADCY9, YARS2, MRPL14, FGFR4, SH3GL1, PLK1, COL12A1, TOB1, POLR2H, INHBE, IL12RB2, PTGS1, HNRNPA3, MRPS6, RPL35A, CTNNBIP1, MRPL12, VPS25, MRPL32, MRPL10, PRPF4, MYC, POLR1B, PARS2, KEAP1, CLTB, POLR1C, TUBB, NUP160, DPM2, MRPL13, NARS2, SELENOI, MRPL34, POLR2D, RABEP1, HSPA9, SMPD2, MRPL3, OCLN, ATP6V1E2, PSMB6, MCOLN1, GATB, RPL29, CERS4, PPP2R5D, RPL36, GHR, POP1, EIF4E, MRPL22, RPL13, SEC24B, LSM2, NCAM2, PRKX, KARS1, MED16, CA5B, F2R, NOTCH1, RPL30, LPAR6, RPL8, EDN1, GRK6, FARS2, GEMIN4, SNRPD1, PSMB1, RNF125, NKD1, SPP1, ME2, RPSA2, HAGHL, SLIT2, MRPS18C, CDC25C, EIF3G, ACSBG2, RPL17, RPL18A, TAS2R5, MAPK10, RAD23A, RPL3, LIMK2, XBP1, APC2, SPRY4, SCD5, CCNB1, EIF2B3, VARS2, RPS24, HAP1, ZCCHC7, CHMP7, F12, THOC5, RPL23, SRGAP3, THOC6, IL20RA, UPF1, FZD6, EIF3C, EIF4B, RXRB, SLC38A1, MAD2L1, MAN2A1, IL18, EIF3H, PIAS4, CISH, NTN1, LSM7, MRPL18, RAB3A, MRPS15, RPL6, RPL10A, RAN, NEU3, KLHL13, POLR3G, MRPL35, EPN3, CNOT6L, PYM1, PIK3CB, YWHAE, UBA52, F2RL1, FZR1, IARS1, BAIAP2, RPL13A, RPL14, CDC34, PRPF8, RPS15, INSR, POLR1E, HSPD1, MRPL2, NUP88, STX10, S1PR5, QRSL1, CNTN1, RPS14, SLC27A6, ITGAE, UBXN6, AQP1, RPS27A, RPL9, EXOSC8, NUDT16, TXNL4A, RPL35, TNFRSF10A, EXOSC9, RPL34, TP73, YARS1, MARS2, LPAR2, EIF2S2, RPL15, ASAP3, GNA15, MRPS7, SFRP1, ELAC2, CAMK2D, NUP43, WARS2, CDC26, FARSA, SRSF7, GADD45B, PPIL1, MRPS9, EIF1AX, MRPS21, EEF1A1, CPLX1, CAMK2B, ESR1, CA12, PIGL, DNAJB1, SKP2, CNTF, GJA1, RPP40, ALDH7A1, DMBT1, SLC27A5, GABRG2, CDC20, PABPC3, RPS8, XPO5, CERS6, PGAP1, WNT10B, LAPTM4B, MRPL24, SGMS2, LPAR3, DYNC2H1, RBM8A, RPL31, SLC3A2, IL6R, SNRPE, ATP6V0B, MRPL4, AP3S2, HARS2, COL2A1, RPL19, CTNS, TYK2, RHOD, GEMIN8, CCNA2, PLXNB1, THOC3, PDE5A, RNF5, WASF1, RPP21, EPRS1, SPRY1, ARRB2, UBE2G2, RUVBL1
Column: 41598_2017_19010_MOESM14_ESM.xlsx-ZsG_vs_LN1-Unnamed_211
Caption: of each CoGE related to each 8 + 2 hallmarks. See also Supplementary Tables **7A**  Supplementary table 7A

Genes (384): AMD1, MCOLN1, COL12A1, FKBP4, VDAC3, LPAR2, MAN2A1, PSPH, MAPKAPK3, NDUFS3, MVK, ODC1, SAT2, PNPLA4, HMOX2, CCND2, RPS14, MED16, ADCY9, QRSL1, ALDH1A1, REV3L, RPS24, CYC1, NTPCR, RPS10, NAGS, CAMK2B, PDHA1, SLC2A4, MRPL16, NDUFA11, AP3S2, ZMAT3, MRPL10, AHCY, PEX16, ELOVL6, MRPS18A, NDUFS4, RPL6, TAF7, SESN2, MRPL14, RPE65, CTSC, LIAS, LPAR3, UQCRB, NDUFV3, SHMT1, MTHFD1L, LPAR6, DPM3, SCLY, ECSIT, AP1B1, UPP1, FOXO3, STEAP3, RAC3, POLR1B, FKBP5, ACSS3, PLA2G12A, HYAL2, ACAT1, CTU2, POLR1H, ECI2, UCK2, GHR, MOCS2, DCXR, MRPS15, SLC4A5, GPT2, GOT1, RPL8, GLUL, CCNB1, GAB2, CRYL1, NDUFS8, PPA2, RPS6, COL2A1, YWHAE, MRPL34, NDUFA7, SUMF1, RPL35A, TBPL1, CERS6, TAF11, PERP, MCCC2, PPOX, CAB39L, BCAT1, CHEK2, MRPL4, COX10, LDHB, APRT, NAPRT, RPL15, ACSBG2, RPL18A, MRPL13, UBA52, MPV17, HOGA1, NDUFAB1, AOC2, MCEE, GUCY1A1, SELENOI, THEM4, RPL34, PRKX, COX7C, HMBS, GLUD1, MYC, RPL14, ADSL, NIT2, SPP1, EIF4B, CYP2U1, FZD6, DCTPP1, NME1, COQ3, GLUD2, CYP27B1, NNMT, TAF9, MRPL35, CDS1, PPP2R5D, TECR, AKR1D1, MCL1, ME2, RPL29, PGLS, ATP5MC1, BDH1, TXNRD3, HADH, RPL17, CCNA2, ATP5PO, PANK3, ARRB2, PYCR1, OXCT1, GFUS, CYB5R1, CYP39A1, PDSS1, SGMS2, RPS8, CAD, FH, CERS4, KCNE2, EPRS1, MECR, MTHFD2L, DMBT1, MRPL11, NME2, RPL31, POLR1E, SLC27A5, COL4A1, NOTCH1, PIK3CB, DDIT4, MRPL24, GPD1L, SLC5A6, POLR2H, PGAP1, RPSA2, RAPGEF5, GADD45B, PRPS2, IMPDH2, EDN1, NT5M, RPS15, SLC19A2, MRPL18, MRPL22, ALDH7A1, SLC3A2, RPL27, PEMT, HSD17B1, POLR3G, MRPL2, MIF, COX8A, AKR1A1, EIF4EBP1, ATP6V0B, NDUFA2, POLR1C, BNIP1, ST3GAL3, BCAT2, PSAT1, RPL23, ATP5PB, CDC37, RPLP0, PNPLA6, GATB, LIPT1, PTGS1, CA12, MPV17L2, MRPL3, AP1S3, GTF2H4, CLTB, SFN, NUDT2, ATP5MC3, ATP5MF, NUDT16, GCDH, BDH2, NDUFB9, SLC19A1, KYAT1, TP73, MRPS21, NDUFV2, PDE5A, ATP5F1C, GART, SLC12A7, MLST8, NT5C, IMPDH1, LYPLA1, UQCR10, AQP1, ITGA10, PIGV, SCD5, RPL30, MRPS6, MRPS10, PLA2G4E, PCCB, LAPTM4B, PEX7, GALNT5, LTA4H, CFTR, PSAPL1, ATP5F1D, ENTPD1, METTL2B, FGFR4, MRPS9, NDUFS2, PSMB1, NUDT12, ADH5, PNPO, HAGHL, GALNT13, EEF2, HDAC3, MRPL36, RPL13A, UQCRH, WNT10B, CA5B, NDUFV1, UQCRQ, ATP6V1E2, PSMB6, GNA15, POLR2D, POLR2E, PFKM, NDUFS7, MRPS18C, MRPL12, ATP5ME, CDK7, UQCRC1, RPS2, RPL10A, IL6R, SLC27A6, STK11, HSD17B8, DPM2, UQCR11, PNLIPRP3, NDUFB10, RXRB, NDUFA13, PDSS2, RPL13, EIF4E, MRPL32, GSS, SHMT2, NEU3, GCAT, RPS27A, GTF2H2C, SMPD2, INSR, PEX5, AASS, COX4I1, MARS2, RPL36, DOT1L, SRM, NDUFS6, DPYS, F2R, CHSY3, FLAD1, RPS6KA1, RPS6KB2, RPL19, RGS2, RPL9, ACOT7, ASNS, DHODH, RAB3A, TBP, KHK, UST, ECHDC1, CTNS, RPS4Y1, SERPINB5, MAPK10, PIGL, RPS18, STX10, ESR1, CYP1A1, KYAT3, PRKAR1B, CAMK2D, TAF5, CAMKK1, UGT1A6, CKMT1A, HMGCR, NDUFB7, ATP5F1B, MRPS2, MRPS7, MCAT, STK3, NDUFS5, FGFR3, RPL35, RPL3, SESN1, SDR16C5, GCLC, PDXP, MPST, COASY, GOT2, PAPSS1
Column: 41598_2017_19010_MOESM14_ESM.xlsx-ZsG_vs_LN1-Unnamed_213
Caption: of each CoGE related to each 8 + 2 hallmarks. See also Supplementary Tables **7A**  Supplementary table 7A

Genes (185): CDC20, RPL36, RPS18, PARD6A, MRPL35, ARRB2, HSPA4, SPRY1, FZD6, RPS10, IL18, RPL29, NOB1, MRPL16, MRPS9, WDR36, PLA2G4E, CDC26, FZR1, IMP4, RPS15, NOTCH1, RPL27, KLHL13, POLR1C, RPL13A, F12, TYK2, TNFRSF21, RPL34, PTGS1, RIOK1, ITGA10, RPS27A, GHR, CUL7, VPS25, PRKAR1B, MRPL36, SPRY4, TAF9, RPL15, ATP6V0B, OCLN, STK11, ASAP3, ESR1, RPL3, RPS6KB2, GADD45B, LIMK2, CAMKK1, GUCY1A1, RAET1G, UBE2G1, ATG4D, MYC, RPS24, CDS1, CNTF, RPSA2, RPL8, RPL18A, CLTB, TNFRSF10A, SPP1, IL6R, ARFGAP2, POLR3G, CISH, MRPS10, MRPL18, TICAM1, UBE2G2, KEAP1, SLC2A4, WASF1, F2R, RNF125, RAET1E, RPS8, CDC34, INHBE, ADCY9, RPL35A, MRPS7, RPL6, SPRY2, RPS2, POP5, RPL35, HMMR, POLR2E, RPS6, YWHAE, RAC3, RPL14, APC2, NKD1, ATG4C, TCOF1, MRPL12, RPL19, GAR1, REXO1, SKP2, SOCS7, RPL30, RXRB, IL20RA, MRPL4, MRPL3, FGFR4, RPL31, TREM2, POLR2H, CHMP7, MRPS21, MRPL14, PRKX, EPN3, RPP40, ACSBG2, TP73, MICA, RPL10A, WNT10B, RPL9, CNTN1, ICAM3, MAPK10, MRPL10, CASP6, IL12RB2, MRPS18C, RPL13, PIK3CB, DYNC2H1, COL4A1, MRPL11, GAB2, RAN, MRPL13, RPL23, RPLP0, TEAD4, CCND2, FOXO3, PIAS4, FGFR3, MRPL2, SKP1, MED16, ATP6V1E2, SNU13, SOX2, ENDOG, POP7, PIN1, RPS4Y1, RPS14, WDR3, POP1, RPL17, IMP3, MRPS6, MRPS2, MRPL22, RABEP1, MRPL24, MRPL34, STK3, MRPS15, GRK6, NF2, MID1, NCAM2, TUBB, UBA52, MRPS18A, COL2A1, UTP15, HDAC3, SH3GL1, MRPL32
Column: 41598_2017_19010_MOESM14_ESM.xlsx-ZsG_vs_LN1-Unnamed_215
Caption: of each CoGE related to each 8 + 2 hallmarks. See also Supplementary Tables **7A**  Supplementary table 7A

Genes (61): PDCD4, RAC3, SUPT3H, MAPK10, E2F2, APC2, FH, VDAC3, MRPS18B, KYAT3, SERPINB5, RPS6KB2, DOT1L, MEIS1, GSTP1, TBP, CDC20, GTF2H2C, SKP2, EIF4B, NOTCH1, FZD6, TCF3, FOXO3, RPS6, WNT10B, SPRY2, EIF4EBP1, PRKX, ASPSCR1, TFAP4, LDB1, ADH5, CYP1A1, CDC25C, ESR1, MLLT3, COL4A1, RXRB, CCND2, DDIT4, UGT1A6, CAMK2D, GLI1, CAMK2B, ZBTB16, JUP, MYC, MLLT1, FGFR3, TBPL1, GTF2H4, MCL1, GAB2, YWHAE, PIK3CB, HDAC3, KYAT1, NUPR1, CEBPA, CCNA2
Column: 41598_2017_19010_MOESM14_ESM.xlsx-ZsG_vs_LN1-Unnamed_217
Caption: of each CoGE related to each 8 + 2 hallmarks. See also Supplementary Tables **7A**  Supplementary table 7A

Genes (149): NDUFB9, UQCR11, ADCY9, EEF1A1, TBPL1, ATP5PB, DNAJB1, ITGA10, ATP5PO, SNRPD1, HDAC3, MYC, ATP5F1C, HSPD1, REV3L, SKP2, ATP6V1E2, NDUFV1, ATP5F1D, E2F2, PTMA, PTTG1, CLTB, TNFRSF10A, NDUFS6, CHEK2, RPA1, WNT10B, HAP1, MACROH2A1, COL2A1, IL6R, NDUFA7, UQCRH, PKP2, PIK3CB, NDUFV3, CEBPA, COX8A, RAE1, CCNA2, ATP6V0B, OCLN, ATP5MC3, CDC34, BUB1B, ATP5MC1, EIF3H, FANCE, H2AZ1, PLA2G4E, MAD2L1, TP73, CSK, NDUFS7, ATF3, TICAM1, ATRIP, IL12RB2, GRK6, EIF3E, UBE2G2, NOTCH1, GABRG2, GNA15, CDC20, NDUFB10, CYC1, UQCRQ, CAMKK1, GRIN3A, XBP1, ATP5F1B, NCAM2, JUP, NDUFA11, HSPA9, CAMK2D, SRSF7, NDUFA13, SLC2A4, RAC3, TAF5, RANBP3, FZD6, NDUFS5, UQCRC1, GUCY1A1, NDUFS4, UQCR10, CFTR, ENTPD1, CAMK2B, C1QBP, MAPK10, PRKX, DYNC2H1, IL18, CDK5R1, THOP1, PMS2, F2RL1, TYK2, COX4I1, NDUFA2, CCND2, EME1, FAAP100, INSR, NDUFS3, TCF3, COX7C, POLH, POLR3G, CYP27B1, RAN, POLR2E, DSG1, NDUFS8, VDAC3, RPS6KA1, KPNA2, PER1, NDUFS2, HTRA2, GJA1, POLR1C, SLC29A1, NDUFAB1, NDUFV2, NDUFB7, TERT, NUCLEOLIN, APC2, RACK1, UQCRB, TBP, TOP3A, WASF1, DSP, UBE2G1, CDC26, POLR2D, TUBB, POLR2H, YWHAE, SKP1, COL4A1, ARRB2
Column: 41598_2017_19010_MOESM14_ESM.xlsx-ZsG_vs_LN1-Unnamed_219
Caption: of each CoGE related to each 8 + 2 hallmarks. See also Supplementary Tables **7A**  Supplementary table 7A

Genes (1176): MYD88, IRS2, HMGCR, CYP1B1, TNFRSF1B, SFRP1, FRAT2, GABARAPL1, EDN1, CISH, AKR1C3, MAPKAPK2, CLOCK, TRAF2, TAOK1, GADD45B, PIK3R3, BCL2L1, GUCY1A1, EFNA1, TAF8, WNT7B, EP300, CALML5, BCAR1, CACYBP, TEAD2, ERCC2, ARRB1, PAK2, MAPK1, PAK4, PKN1, CTNNB1, MOB1A, COL27A1, PDPK1, SLC9A1, MAPK8IP1, BCL2L11, UNC13A, RASAL1, RAPGEF1, HSPB1, MLST8, PHKA1, MED14, INHBE, PLAU, CASP3, CTBP1, TCIRG1, IRS1, FZD4, ATP1B3, LEF1, PPP2R3A, ADCY6, FZR1, PRKG2, ADORA2B, JAK1, TNC, CCN2, FGF5, NR1D1, PDHA1, DNM1, COL5A3, CACNA2D2, SRD5A1, IL1A, CD40, INPPL1, APAF1, CRKL, RALA, ORC4, OSMR, CTNNA1, ITPR1, RICTOR, BAMBI, MOB1B, FZD1, SLC8A1, ITGA2, INPP4B, FKBP5, PPP2R2A, BAD, SESN3, DAGLA, CDKN2C, FST, RRAGB, IFNAR1, NGF, ACSBG2, PPARA, CPEB1, TP53, PPP2R1B, SYNJ1, PLD2, GTF2H4, YWHAB, IL24, PLCG2, SOCS5, PIK3AP1, ORAI1, TGFB1, DLG4, ACOX2, CSNK1G3, EGLN2, WNT3A, AR, KAT2A, GABRA3, TFRC, PPM1B, SIPA1L2, THBS1, STRADA, DUSP2, EREG, TCF7, PFKFB2, ATP6V0B, EGLN1, RCAN2, CHEK1, SDC4, CACNA1C, COL4A4, SYNJ2, CCNA1, ENO2, MDM2, GNA12, VEGFB, PPARG, GDF9, PFKM, FBXO43, RAB23, COL1A2, ATM, CDC20, EGFR, HDAC1, PIP5K1C, PARD6B, RAB2A, BUB3, NRG1, ITPKA, MAP2K1, NRAS, PLCB2, SPRY2, ACVR1B, MED4, ID3, LPAR4, TNXB, ATG12, MCM7, PDGFC, STAT2, STEAP3, FBXL3, PTEN, GABRA2, MMP1, PGAM5, NLK, MET, PER1, SLC17A7, IL6ST, PTGS2, IMPA1, ATP6V1B1, CPT1A, STAG3, ITGA6, PHKB, PHKG2, ADRA1D, FLNC, GNAO1, ANGPT1, DVL1, UGT1A6, PTK2B, RRAGD, CSF1, FYB1, HTR2C, CCND2, ADCYAP1R1, DGKZ, LAMB2, CXCL3, COMP, ATP6V0A4, CDC16, CDC14B, IL12RB2, SHC3, ATP6V1E2, STMN1, MCM6, BID, MCM5, TEAD1, IL7R, GABBR2, DNM1L, NOX1, BCL2, CCNE1, XIAP, THRA, TNFSF10, CPT1B, GRPR, SLC27A5, THBS2, DDB2, PFN1, LATS2, STAT3, MAP2K4, PIK3CA, IL20RB, DKK1, TAF5, EIF4EBP1, MYC, HMMR, VDR, PPP1CB, SMURF1, RAP1GAP, MAP4K2, ACTB, IRAK4, PXN, E2F4, CACNA1S, WNT3, CNTF, SLC27A4, TAB1, MMP7, RASSF6, MED24, SOCS6, OCRL, ULK2, CREB1, CCNE2, CDKN1C, RHOA, BPNT2, GNAL, GABRE, TGFB2, BUB1B, EXOC2, SUFU, GTF2A2, IL6, RAB5B, PTCH1, ACSL1, PPM1D, CRTC2, PARD6G, PIAS3, P2RX4, GNAQ, TBP, ADIPOR2, STRADB, PLK4, PFKFB4, FZD10, FOXO3, PLK1, SPRED3, AKR1D1, TAF9B, PITX2, CSNK1A1, CAT, CACNG7, LY96, RGL1, ELOB, FBXO5, SRF, MTM1, GTF2I, FZD7, STX3, ORC2, CYCS, PTK2, P2RX6, ATP6V0A1, RPS6, PRKACA, TNN, PLA2G4C, RYR1, RASA2, PPARD, SPRY1, AP2M1, WNT2B, MAP3K5, INPP4A, NFATC1, KITLG, DUSP5, HSD17B6, PRKX, VDAC3, ITGA11, MAD1L1, TAF7, CSF1R, NODAL, CD44, RAP1A, DLG1, IKBKG, CDS1, ACVR1, MGLL, ADRB2, HSPA1A, FZD2, STK4, JAK2, ORC1, CACNG6, NFKBIB, INHBB, CREB3L1, NTF4, NF2, SPHK2, RRAGC, GYS1, TAF11, RAG1, CDKN1B, LHB, ADRB1, PTTG1, YWHAG, NCK1, G6PC3, IL13RA2, ITGA2B, FOXO1, GP1BA, AGRN, CCNG1, PARD6A, IL12A, INPP5B, ATP6V1E1, KL, SRC, PARD3, NTSR1, PIP4K2C, ACACB, PAK1, ORC3, CPLX1, HDAC2, ILK, RAB11B, SCD5, FOSL1, PPP3R1, SMC3, IL22RA1, MAPKAPK5, MAP2K3, FADS2, AGAP2, TAOK2, BRCA1, CXCL8, STIM1, DDIT4, CLTA, TRAF6, STIM2, TYK2, IFNE, ELAVL1, PFN4, NKD2, INPP5A, LPAR3, RELB, THEM4, EIF4B, CYP2J2, RALBP1, SPRED1, CTNNBIP1, TAF4, TCF7L1, GRIN2A, GABRG1, PLCG1, IGFBP3, PIK3CB, RRAGA, MAPK10, SMURF2, PATJ, CREB3L2, UBE2I, ATP6V1A, COL1A1, CAMKK1, SLC27A6, ORAI2, HSPA1L, CDC37, PLCE1, PLA2G12A, CYP7B1, TIMP1, CDK7, SOCS1, FGF11, GNB4, DBI, TCF7L2, TAF15, AKT2, AP2A2, HSD17B3, PI4KA, LRP6, ATP6V0C, MAP3K7, CXCL12, LEPR, CLTC, PTPRR, RAB8A, FYN, TSC2, GAB2, GP5, EHHADH, LAMA2, SREBF1, PLA2G2A, TBK1, CYP1A1, GABRP, PIAS2, NFKB2, MED27, STS, PI4K2B, BDNF, FZD9, NTRK2, CD82, COL4A6, MAP3K2, GNG11, SESN2, SLC27A2, NCK2, ITGAV, FADD, AP2A1, GNG12, MYLK4, ADCY5, CSNK2A2, MAP4K4, VDAC2, E2F1, WNT11, CDC7, MAGI2, CASP7, SOCS7, RASSF5, PPP2R2C, TEAD4, CSNK1G2, CYP11A1, ID4, GTF2H1, FARP2, HNF4A, WNT10B, GYS2, CAMK2A, CFTR, CLCF1, ITGA3, ELOC, SPP1, INPP5D, SMAD1, DNM2, CHRM3, PDGFRB, ANGPT4, ADCY9, KDR, COL11A1, PPIF, WNT7A, COMT, MAD2L1, BMAL1, GADD45A, HK2, WEE1, COL6A1, NRG4, RASAL2, SULT1E1, CACNG4, DUSP8, SLC2A4, DVL2, DCN, STAT4, TNFAIP3, FBP1, GK, PRLR, TICAM1, GNAI3, ALDOA, FBXO25, LLGL1, CDC25C, RPS6KB1, ATP6V0D2, COL2A1, INSR, FGF13, GAPDH, PRKD2, SFN, PDGFB, COL3A1, GSK3B, STK36, ARAP3, SERPINE1, TNNC2, RASSF1, PIK3C2A, MMP2, RASGRF1, MAP4K1, PPP2CA, ZMAT3, TNFSF14, SP1, IFNB1, CCL5, LTB, LPAR6, LIPE, DGKA, CACNG8, SOD2, ETS1, ORAI3, RXRA, CAMK4, MAP3K4, MAPK12, GLI1, PKN2, PRKAA2, INHBC, CBLC, PMAIP1, ITGB6, TRAF1, IFNAR2, ATP6V0D1, RAC1, LDLR, ITGB4, PDGFD, SIRT1, VEGFC, PGK1, MAP3K12, BCL6, GTF2F2, PPP2CB, RAB14, STAT1, GTF2H3, AXIN2, TIAM1, SLC16A2, FGFR2, TNFRSF11A, PPP2R5D, ITGB1, JAG1, MAP3K8, TAF1, EDNRB, HSD11B2, MECOM, WNT16, STX2, RAC3, VANGL2, TRAF5, RPS6KA1, TNF, HMOX1, SMAD5, MAP4K3, CDS2, ATP2B4, NSF, IL2RG, MLYCD, AP2B1, ITGA5, PDK1, PKMYT1, ADCY3, TH, DGKQ, ANAPC10, FPR1, IL15RA, GAB1, HSD17B1, IL18R1, FGF19, FGFR3, SMC1A, BMPR1B, CDC25A, IL12RB1, MED16, RASGRP1, CPT1C, ARAF, GUCY1A2, TAF1L, FASN, IL15, TAF6, ANAPC4, VANGL1, PIAS4, CACNA2D1, PIK3C3, TF, RRAS, SPRED2, RAPGEF6, CD38, CBLB, WTIP, IL11, RAP1B, PRKCE, GRIN2D, SIPA1, TNFSF13B, IL20RA, PLCD3, KSR1, IL1B, APOA1, MCM2, ITGA4, CLTCL1, IL20, CSF3, ACSL5, ABL1, MAP3K20, IL2RB, PRKAB2, AKT1S1, SCP2, CACNA2D3, CRK, PLCD1, MYLK, STAT6, ITCH, IRF1, NOTCH1, RIPK1, BHLHE41, COL6A3, FZD8, ADCY7, TLR2, RAPGEF4, MAPK7, TFDP2, SMAD7, EIF4E2, SULT2B1, PTGFR, ATP6V1H, ITGB2, BMP8B, TP53I3, RORC, ME1, STXBP1, PAK3, CCL20, LAMC1, FGFR4, NOD2, SCNN1B, KAT2B, MAPT, CACNB4, PERP, TAB3, CAMKK2, CAB39L, SENP2, EIF4E, INPP1, STAM2, PPP2R5A, S1PR1, CDC27, FABP5, VASP, CXCL10, SMAD6, DLG2, ADGRB1, ATP6V1F, CACNB3, PPP2R5B, DRD2, NR1H3, DGKG, GNG4, APC2, GNA11, LAMB3, PFKL, MAP3K11, HBEGF, YWHAH, RORA, PRKCA, BCL10, MAD2L2, PPP5C, FN1, ABL2, ID2, TBL1X, LAMA3, CXCL1, ADORA2A, HSP90AB1, IL13RA1, DUSP1, AXIN1, GNB2, P2RX7, ATP1B1, RASGRF2, DUSP3, ICAM1, WNT4, CCL2, STAT5A, PORCN, IL1R1, SLC2A1, MAP3K1, SHC1, SGK1, CCNA2, GTF2H5, EPHA2, SHISA5, INPP5J, CSNK1G1, MAPKAPK3, ANAPC2, PFKFB3, NOTCH3, SPRY4, RAC2, GTF2F1, PRKAG2, CBL, CASP10, IGF1R, DBF4, PFKP, PLA2G4A, RXRB, RPS6KA2, FGF2, MAPK8, FOXO4, SMC1B, BBC3, GLI2, PRKDC, NGFR, RASAL3, ALOX5, SMO, BAX, CDIPT, NFATC2, BMP7, FGFR1, COL4A1, NOG, CCNH, RAB3A, IL1R2, NAPA, CXXC4, MAP2K6, E2F2, DUSP16, AP2S1, GHR, FAAH, GABRG2, BIRC3, PLCB1, BUB1, PLCB4, FGF1, ATP2B1, ZIC2, HSPG2, ANAPC5, INPP5K, IL4R, DVL3, COL5A1, TAF9, NTF3, RYR2, NOTCH4, MAPK11, PLIN1, AKR1C1, HTR7, PDGFA, CUL2, SORBS1, TAF4B, ARNT, SNAI2, KCNB1, SIN3A, YWHAE, CTBP2, MRAS, NFKBIE, RALB, PRKCQ, PTPN11, CRY1, SLC27A1, MLKL, CD47, GNA15, PIP5K1A, RELA, MCL1, PIP4K2A, CALML3, PRKACB, RASA1, LPAR2, ROCK2, IFNGR2, PRKAA1, SERPINB5, IKBKB, ATF4, ROCK1, DGKI, PAK6, SIPA1L3, RAPGEF2, TAF10, STK3, CSNK1D, F2R, CD36, SOCS2, E2F5, SKP1, ATF2, LTBP1, JUNB, TAF13, GNAI2, ITGA1, MKNK2, SNAP25, CSF2, STX1B, FLNA, HSD17B2, CALB1, NPAS2, CYP27A1, LYN, CAMK2B, SLC25A4, PRICKLE1, RRM2, PIKFYVE, BTC, LPAR1, GNG10, RB1, HHIP, PRKAG1, ACADM, PIP4K2B, RBL1, STAM, BCL3, CDC42, GUCY1B1, RPS6KA4, TBPL1, OLR1, AKT3, SCD, CREB5, MAPK13, BIRC2, ULK3, CSNK2A1, RAB10, ERC1, MAP2K2, PPARGC1A, RPS6KB2, WNT9A, PLA2G4E, CCND3, TNFRSF1A, FKBP4, PIK3C2B, WNT5A, PRKCD, PDE1C, SMAD2, MAPK8IP2, IL21R, INHBA, THBS3, ACSL3, TAF12, GRIA1, CHEK2, ATP2A2, CARD11, LAMA4, CPT2, IL6R, CUL1, SOX2, SDC1, GNB3, ELK1, TAB2, PLTP, GTSE1, VDAC1, GPC4, ATP6V1B2, TEC, STAT5B, NCOR1, ARRB2, CACNA2D4, SCNN1A, PLA2G4B, SCNN1G, MMP9, RAPGEF5, IFNGR1, GTF2H2C, CDK6, LAMA1, BLNK, TP53BP2, BRAF, CCNB1, WNT5B, GTF2H2, TLR4, OXTR, MEF2C, FOXO6, ITGB7, MAPK3, NOS1, MAPK14, HRH1, SMAD9, VAV2, MAGI1, SESN1, DUSP9, TAOK3, PTGER3, ACVR1C, ITPR2, GTF2IRD1, ATP2B3, ID1, IL23A, DUSP7, JAK3, CASP8, WWC1, TBC1D1, HKDC1, ACADL, VEGFA, APOC3, CREB3L3, MAGI3, LAMB1, SGO1, TGFBR2, HSP90B1, ACSL4, ANAPC11, LAMC2, WNT6, TBL1XR1, STAG2, JUN, RASA3, FZD5, CLTB, ATP1A1, PPP2R1A, RPS6KA6, AFDN, NF1, PPP3CA, COL5A2, SLC16A10, STK11, PDGFRA, HRAS, GNB5, CAMK2D, CXCL2, ADRA1B, LIFR, CCND1, ITGA7, ACACA, HDAC3, ULK1, BMP2, COL6A2, PRICKLE2, SRD5A3, TNFSF11, CDC6, RUVBL1, ECSIT, ESR1, MYB, GAS1, PTAFR, IL7, KIT, EEF2, GNAS, RIGI, IRAK1, PHLPP2, RAB5A, NCOA1, LCK, FLNB, CFLAR, CD8A, SH2D2A, SKP2, PHKA2, PKN3, EI24, GNRHR, UNC13B, NKD1, PPP3CB, PLCB3, HSD17B8, MAPK8IP3, CDC26, TRADD, DAAM2, TBXA2R, ACOX3, ANGPTL4, PFN2, HSD11B1, TNFRSF10B, PLAAT3, CDC45, RASGRP3, PPP2R2B, VCAM1, NR4A1, FZD6, SPHK1, PLK2, ITGAM, GABRQ, BMPR2, ATP6V0E2, ITGA10, TAS2R5, RPS6KA3, TBC1D4, CD14, PIK3C2G, TP73, ADRA1A, PIK3CD, DAXX, BNIP3, AVPR1A, BIRC5, CACNA1B
Column: 41598_2017_19010_MOESM14_ESM.xlsx-ZsG_vs_LN1-Unnamed_222
Caption: of each CoGE related to each 8 + 2 hallmarks. See also Supplementary Tables **7A**  Supplementary table 7A

Genes (844): PDGFB, PTGS2, PLAU, FABP5, VANGL2, RASA2, CD36, BCL3, PRKCQ, ALDOA, RICTOR, MAP2K2, CDC26, IGF1R, CUL1, RIPK1, MAPT, WEE1, ANAPC2, TLR4, YWHAH, DDIT4, TRIP10, DUSP2, PLCG1, HSP90AB1, ATF2, NF2, SLC27A1, EREG, GNAS, CREB5, WNT5A, PIK3C2A, MAP4K4, PLK2, ROCK2, SYNJ1, IKBKG, ATP1A1, PPP2CA, TNFSF10, NTF4, GRK5, MCM2, NF1, IL18R1, ANAPC5, ACADM, CALML3, SKP2, RPS6KA6, PORCN, CDS2, RAG1, RGL2, PFN4, KAT2A, ITPR1, CSF2, SHC3, SIN3A, GYS2, TIMP1, ACADL, KAT2B, ACTB, CDC16, ULK2, PLD2, ELK1, JAG1, MAPK3, TAB2, NFKBIB, RAPGEF1, EP300, MED24, CAB39L, PAK4, LATS2, SOCS7, DLG2, CALML5, TBL1XR1, DLG1, RASAL1, DUSP8, IFNGR2, RAPGEF4, IL1A, MLST8, PIAS4, SORBS1, ITGB2, NR1H3, FLNA, TGFB1, SOCS5, IFNGR1, VEGFA, CXXC4, PLCD3, RALA, STK4, CXCR2, MDM2, FGF5, PRKCD, PAK1, VASP, MAPK8IP1, ANAPC4, PRKAA2, EFNA1, RAB5A, CCL27, EIF4B, PRKD2, PPP2R1A, PIK3C3, DVL2, CREB1, VEGFB, SMAD7, ELOB, ROCK1, ADCY6, ACACA, DUSP16, PTEN, RAB5B, INPPL1, CPT1C, STAT5B, PATJ, CDK6, BCL10, WNT16, PIP4K2A, RAC2, PLA2G2A, RIGI, DKK1, NCK1, RXRB, CASP7, RAC3, IRS2, CAMK2A, TP53, HDAC1, CBLB, GNG4, MMP2, ACSL4, CACNA2D4, TRAF6, TAB1, CXCR1, ARNT, ULK1, CSF1, SPHK2, DGKQ, CDC14B, STAT3, MAPKAPK2, SIRT1, AXIN2, LYN, SIPA1L3, FKBP5, MMP1, CCN2, SKP1, RRAGA, JAK2, ANGPT1, INPP1, INPP5B, PIK3R3, CCL5, RALB, BMP8B, TP53BP2, TNFRSF1B, CXCL2, TCF7L1, TF, E2F4, FGFR3, CCNE2, GAB2, MAPKAPK3, DUSP1, STAT2, SLC27A5, MAPK13, WNT2B, SNAI2, PDGFC, RRAGB, FOSL1, RHOA, IKBKB, PIK3C2G, MCM7, OLR1, SLC2A1, PPP3R1, RAP1GAP, FRAT2, ABL1, MMP9, SREBF1, PGK1, CACNG6, MOB1A, RASAL2, CSNK1D, GADD45A, MAP3K5, MCM5, ANAPC10, DUSP5, PYGB, CXCL9, MAD2L2, RASA3, ADCY3, FOXO4, VEGFC, PRKAR2B, RASGRP3, APC2, CTNNA1, CAT, TNFSF13B, HMOX1, ITGAM, FYN, TAOK3, CAMK2D, GNG11, CD14, FGF1, NGFR, CACNA1B, GRK3, NRAS, DGKI, PPP2R1B, FGF19, GAPDH, CCNB1, EGLN2, TNF, CDKN1B, GABARAPL1, FYB1, MAP3K20, TEAD1, CYP27A1, NCOR1, CISH, PRKAR1A, ADCY9, WNT4, ADORA2B, GADD45B, MAPK11, TRADD, ACOX3, NOTCH4, JUN, RELB, TGFBR2, ADCY5, ORC3, CHEK1, EGFR, CCND2, EGLN1, CCNE1, CACNG8, PREX1, FARP2, INPP4B, RELA, RRAGD, FGF11, ADORA2A, PRKACA, CREB3L3, LEF1, MAPK8IP2, ABL2, INPP5D, BMPR2, PAK6, RASGRF2, CACNA2D1, RPS6KA1, PARD6B, PLA2G6, PPP1R3C, UBE2I, ID1, YWHAG, GPC4, ECSIT, BMP2, PLCB2, IRF1, DLG4, PIKFYVE, CACYBP, MAPK8IP3, PFKL, CDC42, PTPRF, SRF, GAB1, PDGFD, NOTCH1, LCK, SENP2, CDC25C, INPP5K, CDC7, SCD5, INPP4A, GNB3, LTB, KSR1, TAB3, RPS6KA4, ACOX2, GNAI3, CDIPT, SLC27A2, CTNNBIP1, IL6R, PIP4K2C, DAAM2, MAP3K4, TNFRSF11A, RASSF6, IRAK4, ORC1, CASP3, FGF2, CARD11, HK2, TRAF1, RPS6KB1, ENO2, IL6, SYNJ2, NGF, SGK1, E2F1, HBEGF, ATP1B3, PRKAB2, STAT5A, CUL2, DUSP9, PPP2R2C, CXCL12, PLIN1, SLC2A4, PIP5K1A, BTC, TCF7, HSPA1L, ATF4, JUNB, ATP1B1, CDK7, F2R, FOXO3, CSNK2A1, CXCL14, ITCH, MAP4K1, CD40, PFN2, BAD, FOXO6, STAG2, PHKB, AMOT, PDHA1, LPAR4, RASSF1, IL1R2, PLA2G4E, PHKA1, SH2D2A, CACNA1C, PARD6G, PLCB3, MAGI1, SYNGAP1, YWHAE, BPNT2, MAPK8, GNG10, AKT1S1, RUVBL1, TFDP2, MED4, PFKFB3, PLK1, GNG12, NOX1, CACNA2D3, RAP1A, BUB1, DBF4, PRKAR1B, ACACB, PLAAT3, ORC2, ACSBG2, ITGB1, SLC16A2, TRAF5, SOCS6, PRKAR2A, CREB3L2, PXN, CDC45, PFKFB2, TP73, MKNK2, ITGAV, LPAR2, CDKN2C, TAOK1, SRC, MAD2L1, EXOC2, RGL1, IL15, RASAL3, SOCS1, PI4K2B, STRADA, FZD2, MLKL, PIK3CA, HSPB1, SFRP1, ATP2A2, TEAD2, OCRL, INPP5J, PLA2G12A, NCOA1, ITPKA, WNT6, WNT10B, MMP7, PPM1B, PTPN1, GRK6, CXCL1, AXIN1, SMAD2, MAGI2, FBP1, CPT1A, MTM1, PI4KA, PRKAG2, GNAO1, BLNK, CCL26, ULK3, AFDN, PLTP, TGFB2, FGFR1, DUSP3, ME1, CPT1B, PTTG1, RASGRF1, DBI, RPS6, CPT2, NRG1, CCR7, PRKAA1, ARAP3, BAMBI, PAK3, PARD3, RRAGC, PPP2R2B, PPP2CB, WTIP, GK, PTPRR, MAP3K12, CACNG7, PKMYT1, PHKG2, JAK3, BNIP3, MAP2K4, PTK2, HSP90B1, TH, GNAI2, PRKACB, TBK1, CDS1, THBS1, PPARGC1A, SIPA1, TRAF2, RPS6KA3, CCL20, RAPGEF5, PHKA2, CFLAR, TNFAIP3, NTF3, ARAF, PLK4, MAP4K2, PPP1R3B, BDNF, MAP3K11, PRKCE, PFKP, PFN1, HRAS, BIRC5, TEAD4, CCL28, CHEK2, PIK3CB, MED14, PRKAG1, EXOC7, RPS6KA2, DAXX, FGFR4, FGR, EPHA2, CCR10, E2F5, TEC, NFKB2, SLC9A1, INSR, CTBP1, SLC27A6, MOB1B, CCNH, MET, FLNB, BCAR1, PDPK1, CD8A, FBXO25, FZD5, SMC1B, VANGL1, CXCL8, CAMK2B, FLNC, SFN, MAP4K3, CDC6, WNT11, PDK1, ATM, LPAR1, IMPA1, NKD2, DGKG, SOX2, HSPA1A, ID2, TBC1D4, HDAC2, PPARD, NFKBIE, PLA2G4A, PIP5K1C, APOC3, BCL2L11, PRKDC, KITLG, NCK2, BCL6, ANGPT4, ILK, KDR, LIPE, YWHAB, FZD8, CACNG4, FADD, CDKN1C, MCM6, ACSL3, PLCB4, MED16, BBC3, IL1R1, WNT7B, FZD7, DUSP7, MAP3K1, RB1, RRAS, CCL22, CACNB4, SCD, CACNB3, FPR1, GRIN2A, CTNNB1, CDC27, NFATC1, ACSL1, NCF1, MAPK10, MECOM, ADCY7, CXCL11, ETS1, STAT1, WNT9A, GNB4, RBL1, PTK2B, AGAP2, GNB2, CREB3L1, EHHADH, PDE3B, ITPR2, FKBP4, MAP2K1, DGKZ, BUB1B, PPP1CB, CASP10, RAPGEF6, MAP3K8, FZD6, GYS1, MEF2C, BIRC2, GNB5, TICAM1, MAPK1, MAPK12, ESR1, CRKL, DVL1, RASSF5, BCL2, PLCG2, BMPR1B, CXCL3, LY96, SOD2, AKT2, BMP7, CACNA1S, PIP4K2B, SMAD1, SLC27A4, GLI2, PRICKLE1, PPP3CA, DVL3, APOA1, STK3, EIF4EBP1, RASA1, GNA12, MYD88, PDGFRB, PFKFB4, CCND1, GNAQ, NOD2, CBLC, G6PC3, BCL2L1, CSNK1A1, TIAM1, SMC3, CBL, PRKCA, MAD1L1, CXCL10, MAP3K2, GRK7, MAPK14, TFRC, ORC4, PLCD1, RPS6KB2, RAP1B, GABBR2, EIF4E, CCL2, LPAR3, BUB3, CCND3, EIF4E2, FZR1, PLCB1, RASGRP1, ERC1, IRS1, STMN1, MAP2K3, RAC1, TBL1X, SOCS2, CCNA2, FOXO1, FADS2, ARRB1, IL7R, AKT3, TNFSF11, PARD6A, HTR7, PLCE1, SMC1A, DNM1L, FGF13, PPP2R2A, PLA2G4B, PTPN11, PPARA, RALBP1, NTRK2, ARRB2, CDC20, MAPK7, DRD2, MAP3K7, NFATC2, E2F2, MAGI3, INPP5A, CDC25A, PIK3C2B, PPARG, CRK, SHC1, PDGFRA, SLC16A10, ELOC, FZD9, HDAC3, CTBP2, CSNK2A2, FLOT2, TAOK2, LRP6, IRAK1, PRLR, MYC, SIPA1L2, FZD1, MED27, PDGFA, WNT7A, WNT3, PPP5C, MAPKAPK5, XIAP, IL1B, RCAN2, TNFSF14, NRG4, FZD10, HKDC1, VAV2, WNT3A, CCNA1, SCP2, ANAPC11, FGFR2, TSC2, CSF1R, CACNA2D2, EDN1, GSK3B, FZD4, ACSL5, NLK, FASN, PRKX, NR4A1, RXRA, WWC1, TNFRSF1A, MRAS, TCF7L2, RAPGEF2, PLA2G4C, MAP2K6, NOTCH3, ICAM1, BRAF, RHOQ, BIRC3, LHB, ATG12, STK11, SERPINE1, S1PR1, PPP1R3F, PAK2, ANGPTL4, PRICKLE2, KIT, NKD1, DGKA, SPHK1, PPP3CB, SP1, THRA, LLGL1, CASP8, WNT5B, VCAM1, PIK3CD
Column: 41598_2017_19010_MOESM14_ESM.xlsx-ZsG_vs_LN1-Unnamed_224
Caption: of each CoGE related to each 8 + 2 hallmarks. See also Supplementary Tables **7A**  Supplementary table 7A

Paper: PMC5792437 (part 47 of 66)
